Paper: PMC7936979
Source: Rummagene, which extracts columns of genes from supplementary tables. Genes are given as human symbols even where the study used another organism, and not in the table's order.

Column: 41389_2021_314_MOESM8_ESM.xlsx-Annotation-Input_ID
Caption: using the Metascape webpage (https:// www.metascape.org) and the data are available in Supplementary Tables **4**  Supplementary Table 4
Genes (214): ACLY ADM AKAP12 ALDH1A3 AMIGO2 ANKLE2 ANKRD46 AP1S3 ARHGAP29 ARHGAP5 ARL14 ARRDC3 ATP2B4 BCAR3 BCL2L11 BCL6 BHLHE41 BIRC2 BMAL2 BMERB1 BRMS1L C11orf68 C5orf24 CAB39 CASD1 CCDC68 CCN1 CCNE2 CCNG2 CDKN1A CEP295NL CGAS CGB1 CGB2 CGB5 CGB7 CGB8 CHMP4C CIDEB CLCF1 CLIP1 CLK1 CMTR2 CREB5 CTDSPL2 CYP1B1 CYP3A5 CYTH1 DCK DCLK1 DHRS9 DKK1 DR1 DUSP1 DUSP8 EFR3A EGR1 EGR2 ENTPD7 EOGT EPM2AIP1 ETS1 ETS2 FBXO32 FHIP2A FOXC2 FUT8 G0S2 GADD45A GATA6 GBP1 GEM GJB3 GLIPR1 GLS GNA13 GOPC GPR15 GREM1 HAS2 HAS3 HBEGF HDGFL3 HEXIM1 HGF HIPK3 HIVEP1 HLA-E HMOX1 HYCC2 IL2RG INSIG1 IPMK IRAK2 ITGAV ITPR1 JMJD1C JUN KCNK1 KCTD4 KHDC4 KIF3A KLF10 KLF4 KLF6 KLF7 KLHL15 KLHL21 LAMB3 LEKR1 LSMEM1 LYST MAF MEGF9 MFSD12 MIS18A MXD1 MYBL1 MYPN NEK7 NGDN NKAIN4 NR1D1 NUP58 OLFML2B PARD6B PCED1B PDCD4 PDK4 PEG10 PHLDB2 PLAUR PLEKHA1 PLEKHB2 PMEPA1 PNMA1 PPP1R15A PPTC7 PSMC3IP PTGER4 PTGR1 PTHLH PUM2 RAB18 RASEF RBMS1 RC3H2 REST RFPL4A RFPL4AL1 RHOB RHPN2 RIMOC1 RIOK3 RND1 RND3 RNF11 RRM2B RRN3 RSRP1 RUFY2 RUNX1 SAMD9 SEMA7A SERPINB5 SERPINB9 SERPINE1 SERTAD1 SERTAD2 SETD7 SGK1 SHISA2 SLC4A7 SLC7A11 SMAD5 SMAD7 SMCHD1 SNAI1 SNAI2 SOX4 SPACA7 SPOPL SPRY2 STC1 TGFB2 TGFBI TGFBR1 TIMP3 TIPARP TLL1 TM2D1 TMEM64 TMEM65 TMEM68 TMEM87B TNFRSF12A TNS4 TOR1B TRAF1 TSC22D1 TSC22D2 TUFT1 TXNIP UBE2A UHMK1 USP17L15 USP17L25 USP17L28 USP17L7 YPEL3 ZBTB43 ZC3HAV1L ZNF264 ZNF551

Column: 41389_2021_314_MOESM8_ESM.xlsx-Annotation-Gene_Symbol
Caption: using the Metascape webpage (https:// www.metascape.org) and the data are available in Supplementary Tables **4**  Supplementary Table 4
Genes (215): ACLY ADM AKAP12 ALDH1A3 AMIGO2 ANKLE2 ANKRD46 AP1S3 ARHGAP29 ARHGAP5 ARL14 ARRDC3 ATP2B4 BCAR3 BCL2L11 BCL6 BHLHE41 BIRC2 BMAL2 BMERB1 BRMS1L C11orf68 C5orf24 CAB39 CASD1 CCDC68 CCN1 CCNE2 CCNG2 CDKN1A CEP295NL CGAS CGB1 CGB2 CGB3 CGB5 CGB7 CGB8 CHMP4C CIDEB CLCF1 CLIP1 CLK1 CMTR2 CREB5 CTDSPL2 CYP1B1 CYP3A5 CYTH1 DCK DCLK1 DHRS9 DKK1 DR1 DUSP1 DUSP8 EFR3A EGR1 EGR2 ENTPD7 EOGT EPM2AIP1 ETS1 ETS2 FBXO32 FHIP2A FOXC2 FUT8 G0S2 GADD45A GATA6 GBP1 GEM GJB3 GLIPR1 GLS GNA13 GOPC GPR15 GREM1 HAS2 HAS3 HBEGF HDGFL3 HEXIM1 HGF HIPK3 HIVEP1 HLA-E HMOX1 HYCC2 IL2RG INSIG1 IPMK IRAK2 ITGAV ITPR1 JMJD1C JUN KCNK1 KCTD4 KHDC4 KIF3A KLF10 KLF4 KLF6 KLF7 KLHL15 KLHL21 LAMB3 LEKR1 LSMEM1 LYST MAF MEGF9 MFSD12 MIS18A MXD1 MYBL1 MYPN NEK7 NGDN NKAIN4 NR1D1 NUP58 OLFML2B PARD6B PCED1B PDCD4 PDK4 PEG10 PHLDB2 PLAUR PLEKHA1 PLEKHB2 PMEPA1 PNMA1 PPP1R15A PPTC7 PSMC3IP PTGER4 PTGR1 PTHLH PUM2 RAB18 RASEF RBMS1 RC3H2 REST RFPL4A RFPL4AL1 RHOB RHPN2 RIMOC1 RIOK3 RND1 RND3 RNF11 RRM2B RRN3 RSRP1 RUFY2 RUNX1 SAMD9 SEMA7A SERPINB5 SERPINB9 SERPINE1 SERTAD1 SERTAD2 SETD7 SGK1 SHISA2 SLC4A7 SLC7A11 SMAD5 SMAD7 SMCHD1 SNAI1 SNAI2 SOX4 SPACA7 SPOPL SPRY2 STC1 TGFB2 TGFBI TGFBR1 TIMP3 TIPARP TLL1 TM2D1 TMEM64 TMEM65 TMEM68 TMEM87B TNFRSF12A TNS4 TOR1B TRAF1 TSC22D1 TSC22D2 TUFT1 TXNIP UBE2A UHMK1 USP17L15 USP17L25 USP17L28 USP17L7 YPEL3 ZBTB43 ZC3HAV1L ZNF264 ZNF551

Column: 41389_2021_314_MOESM8_ESM.xlsx-p53_downstream_pathway-Symbols
Caption: using the Metascape webpage (https:// www.metascape.org) and the data are available in Supplementary Tables **4**  Supplementary Table 4
Genes (9): ADM ATP2B4 BCL6 BIRC2 CDKN1A CYP1B1 DUSP1 HAS2 RUNX1

Column: 41389_2021_314_MOESM8_ESM.xlsx-p53_downstream_pathway-Unnamed_2
Caption: using the Metascape webpage (https:// www.metascape.org) and the data are available in Supplementary Tables **4**  Supplementary Table 4
Genes (14): ALDH1A3 BCL6 CCNG2 CDKN1A CLK1 CYP1B1 EGR1 EGR2 ETS2 GADD45A MEGF9 RHOB RUNX1 SNAI2

Column: 41389_2021_314_MOESM8_ESM.xlsx-p53_downstream_pathway-Unnamed_3
Caption: using the Metascape webpage (https:// www.metascape.org) and the data are available in Supplementary Tables **4**  Supplementary Table 4
Genes (13): ATP2B4 CDKN1A CYP1B1 DUSP1 ETS1 FOXC2 FUT8 GADD45A HBEGF HGF RHOB RUNX1 SNAI1

Column: 41389_2021_314_MOESM8_ESM.xlsx-p53_downstream_pathway-Unnamed_4
Caption: using the Metascape webpage (https:// www.metascape.org) and the data are available in Supplementary Tables **4**  Supplementary Table 4
Genes (17): BCL6 CCN1 CYP1B1 CYP3A5 DUSP1 DUSP8 EGR1 ETS1 ETS2 FOXC2 FUT8 GADD45A GATA6 HGF HMOX1 RUNX1 TGFB2

Column: 41389_2021_314_MOESM8_ESM.xlsx-p53_downstream_pathway-Unnamed_5
Caption: using the Metascape webpage (https:// www.metascape.org) and the data are available in Supplementary Tables **4**  Supplementary Table 4
Genes (15): CCN1 CDKN1A CYP1B1 EGR1 ETS1 FOXC2 GBP1 HAS2 HGF INSIG1 ITGAV JUN KLF4 SMAD7 TGFBR1

Column: 41389_2021_314_MOESM8_ESM.xlsx-p53_downstream_pathway-Unnamed_6
Caption: using the Metascape webpage (https:// www.metascape.org) and the data are available in Supplementary Tables **4**  Supplementary Table 4
Genes (16): BCL2L11 CYP1B1 FOXC2 GADD45A GATA6 HAS3 HGF INSIG1 ITPR1 JUN LAMB3 MAF PDCD4 REST SGK1 SMAD5

Column: 41389_2021_314_MOESM8_ESM.xlsx-p53_downstream_pathway-Unnamed_7
Caption: using the Metascape webpage (https:// www.metascape.org) and the data are available in Supplementary Tables **4**  Supplementary Table 4
Genes (17): BCL2L11 CCN1 CDKN1A DHRS9 ETS1 GADD45A GBP1 HIVEP1 HMOX1 JUN PLAUR REST SERPINE1 SMAD7 SNAI1 TGFBR1 TXNIP

Column: 41389_2021_314_MOESM8_ESM.xlsx-p53_downstream_pathway-Unnamed_8
Caption: using the Metascape webpage (https:// www.metascape.org) and the data are available in Supplementary Tables **4**  Supplementary Table 4
Genes (17): BCAR3 CCN1 CYP1B1 DUSP1 FBXO32 FOXC2 HAS2 HGF INSIG1 ITGAV KLF4 PTGER4 SERPINB5 SERPINE1 SNAI2 TGFB2 TIPARP

Column: 41389_2021_314_MOESM8_ESM.xlsx-p53_downstream_pathway-Unnamed_9
Caption: using the Metascape webpage (https:// www.metascape.org) and the data are available in Supplementary Tables **4**  Supplementary Table 4
Genes (18): DCLK1 DKK1 EGR1 GATA6 HLA-E HMOX1 ITGAV ITPR1 JUN KLF4 LAMB3 PLAUR PLEKHA1 PTHLH SGK1 SNAI1 SNAI2 STC1

Column: 41389_2021_314_MOESM8_ESM.xlsx-p53_downstream_pathway-Unnamed_10
Caption: using the Metascape webpage (https:// www.metascape.org) and the data are available in Supplementary Tables **4**  Supplementary Table 4
Genes (17): ACLY CCN1 DKK1 HAS2 HGF HIPK3 HMOX1 ITPR1 JUN LAMB3 PHLDB2 REST RIOK3 SERPINE1 SMAD5 SNAI2 TGFB2

Column: 41389_2021_314_MOESM8_ESM.xlsx-p53_downstream_pathway-Unnamed_11
Caption: using the Metascape webpage (https:// www.metascape.org) and the data are available in Supplementary Tables **4**  Supplementary Table 4
Genes (17): CCN1 HGF INSIG1 ITGAV KLF4 PLAUR RRM2B SERPINB5 SERPINE1 SMAD5 SMAD7 SNAI1 SNAI2 SPRY2 TGFBR1 TIMP3 TRAF1

Column: 41389_2021_314_MOESM8_ESM.xlsx-p53_downstream_pathway-Unnamed_12
Caption: using the Metascape webpage (https:// www.metascape.org) and the data are available in Supplementary Tables **4**  Supplementary Table 4
Genes (17): BCL2L11 DKK1 DUSP8 HMOX1 JUN KLF4 NR1D1 PLAUR RIOK3 SERPINE1 SETD7 SMAD7 SNAI1 SNAI2 SOX4 TGFB2 TGFBR1

Column: 41389_2021_314_MOESM8_ESM.xlsx-p53_downstream_pathway-Unnamed_13
Caption: using the Metascape webpage (https:// www.metascape.org) and the data are available in Supplementary Tables **4**  Supplementary Table 4
Genes (14): BCL2L11 CAB39 CCN1 KLF4 NUP58 PLAUR PPP1R15A SERPINE1 SNAI1 SPRY2 STC1 TGFB2 TGFBI TGFBR1

Column: 41389_2021_314_MOESM8_ESM.xlsx-p53_downstream_pathway-Unnamed_14
Caption: using the Metascape webpage (https:// www.metascape.org) and the data are available in Supplementary Tables **4**  Supplementary Table 4
Genes (16): BCL2L11 CIDEB CREB5 EGR2 IL2RG ITGAV NR1D1 PLAUR PTGER4 REST SERPINB5 TGFB2 TGFBR1 TIMP3 TIPARP UHMK1

Column: 41389_2021_314_MOESM8_ESM.xlsx-p53_downstream_pathway-Unnamed_15
Caption: using the Metascape webpage (https:// www.metascape.org) and the data are available in Supplementary Tables **4**  Supplementary Table 4
Genes (14): CCNE2 CDKN1A CGB3 HIPK3 JUN KLF10 KLF4 PMEPA1 RRM2B SNAI2 SOX4 STC1 TLL1 TRAF1

Column: 41389_2021_314_MOESM8_ESM.xlsx-p53_downstream_pathway-Unnamed_16
Caption: using the Metascape webpage (https:// www.metascape.org) and the data are available in Supplementary Tables **4**  Supplementary Table 4
Genes (14): BCL2L11 DKK1 EGR1 FBXO32 GNA13 GREM1 ITPR1 RRM2B RRN3 SGK1 SMAD7 SPRY2 TGFB2 TUFT1

Column: 41389_2021_314_MOESM8_ESM.xlsx-p53_downstream_pathway-Unnamed_17
Caption: using the Metascape webpage (https:// www.metascape.org) and the data are available in Supplementary Tables **4**  Supplementary Table 4
Genes (17): BHLHE41 CCN1 CGAS DKK1 HEXIM1 INSIG1 PDCD4 PHLDB2 PPP1R15A SEMA7A SERPINE1 SLC7A11 SMCHD1 SOX4 SPRY2 TGFBI TGFBR1

Column: 41389_2021_314_MOESM8_ESM.xlsx-p53_downstream_pathway-Unnamed_18
Caption: using the Metascape webpage (https:// www.metascape.org) and the data are available in Supplementary Tables **4**  Supplementary Table 4
Genes (16): CIDEB CYTH1 DKK1 GJB3 IRAK2 KLF7 PEG10 PPP1R15A RHOB RIOK3 RRM2B SERTAD1 SOX4 TIMP3 TIPARP TNFRSF12A

Column: 41389_2021_314_MOESM8_ESM.xlsx-p53_downstream_pathway-Unnamed_19
Caption: using the Metascape webpage (https:// www.metascape.org) and the data are available in Supplementary Tables **4**  Supplementary Table 4
Genes (13): BCL6 GREM1 IRAK2 KLF4 PDK4 PHLDB2 PLEKHA1 PNMA1 RHOB RRM2B RRN3 SLC7A11 TGFB2

Column: 41389_2021_314_MOESM8_ESM.xlsx-p53_downstream_pathway-Unnamed_20
Caption: using the Metascape webpage (https:// www.metascape.org) and the data are available in Supplementary Tables **4**  Supplementary Table 4
Genes (14): AKAP12 ARRDC3 EGR1 FOXC2 G0S2 GREM1 HBEGF JMJD1C KLF4 PDCD4 PHLDB2 SERPINE1 TGFBI TMEM64

Column: 41389_2021_314_MOESM8_ESM.xlsx-p53_downstream_pathway-Unnamed_21
Caption: using the Metascape webpage (https:// www.metascape.org) and the data are available in Supplementary Tables **4**  Supplementary Table 4
Genes (15): BCL2L11 CTDSPL2 EPM2AIP1 ETS2 HGF PDCD4 PDK4 PLEKHA1 PUM2 RHOB RND1 RUNX1 SNAI2 TGFBR1 TNFRSF12A

Column: 41389_2021_314_MOESM8_ESM.xlsx-p53_downstream_pathway-Unnamed_22
Caption: using the Metascape webpage (https:// www.metascape.org) and the data are available in Supplementary Tables **4**  Supplementary Table 4
Genes (14): DUSP1 GREM1 HAS2 HBEGF HMOX1 KLF4 KLHL15 PARD6B PDCD4 PMEPA1 PTGER4 RC3H2 RRN3 TXNIP

Column: 41389_2021_314_MOESM8_ESM.xlsx-p53_downstream_pathway-Unnamed_23
Caption: using the Metascape webpage (https:// www.metascape.org) and the data are available in Supplementary Tables **4**  Supplementary Table 4
Genes (14): ARRDC3 CGAS GNA13 HGF INSIG1 JUN LAMB3 PDCD4 PHLDB2 SHISA2 SNAI1 SPRY2 TM2D1 YPEL3

Column: 41389_2021_314_MOESM8_ESM.xlsx-p53_downstream_pathway-Unnamed_24
Caption: using the Metascape webpage (https:// www.metascape.org) and the data are available in Supplementary Tables **4**  Supplementary Table 4
Genes (13): ADM CDKN1A CGAS DKK1 GNA13 HBEGF MAF MEGF9 NEK7 SMAD7 SNAI1 SNAI2 SOX4

Column: 41389_2021_314_MOESM8_ESM.xlsx-p53_downstream_pathway-Unnamed_25
Caption: using the Metascape webpage (https:// www.metascape.org) and the data are available in Supplementary Tables **4**  Supplementary Table 4
Genes (12): ATP2B4 CDKN1A CIDEB DUSP1 GREM1 LAMB3 PDCD4 PHLDB2 SERPINB5 SNAI1 SOX4 TIPARP

Column: 41389_2021_314_MOESM8_ESM.xlsx-p53_downstream_pathway-Unnamed_26
Caption: using the Metascape webpage (https:// www.metascape.org) and the data are available in Supplementary Tables **4**  Supplementary Table 4
Genes (13): BCL2L11 CDKN1A DUSP1 ETS1 FOXC2 GREM1 PDCD4 PHLDB2 RHOB RRN3 SEMA7A SNAI2 TGFBI

Column: 41389_2021_314_MOESM8_ESM.xlsx-p53_downstream_pathway-Unnamed_27
Caption: using the Metascape webpage (https:// www.metascape.org) and the data are available in Supplementary Tables **4**  Supplementary Table 4
Genes (11): AKAP12 ATP2B4 DUSP8 EGR2 G0S2 PLAUR SEMA7A STC1 TGFB2 TGFBR1 TNFRSF12A

Column: 41389_2021_314_MOESM8_ESM.xlsx-p53_downstream_pathway-Unnamed_28
Caption: using the Metascape webpage (https:// www.metascape.org) and the data are available in Supplementary Tables **4**  Supplementary Table 4
Genes (12): EGR1 GATA6 GBP1 GNA13 KLF4 NR1D1 PTGER4 SOX4 SPRY2 TLL1 TNFRSF12A TXNIP

Column: 41389_2021_314_MOESM8_ESM.xlsx-p53_downstream_pathway-Unnamed_29
Caption: using the Metascape webpage (https:// www.metascape.org) and the data are available in Supplementary Tables **4**  Supplementary Table 4
Genes (10): ADM CHMP4C DKK1 GLS GNA13 GREM1 JUN PDCD4 REST TIPARP

Column: 41389_2021_314_MOESM8_ESM.xlsx-p53_downstream_pathway-Unnamed_30
Caption: using the Metascape webpage (https:// www.metascape.org) and the data are available in Supplementary Tables **4**  Supplementary Table 4
Genes (9): ALDH1A3 CAB39 CDKN1A DUSP1 KIF3A PHLDB2 PLEKHA1 SERPINB5 SMAD7

Column: 41389_2021_314_MOESM8_ESM.xlsx-p53_downstream_pathway-Unnamed_31
Caption: using the Metascape webpage (https:// www.metascape.org) and the data are available in Supplementary Tables **4**  Supplementary Table 4
Genes (9): ARHGAP5 CCNE2 EGR1 HMOX1 PTGER4 REST SERPINB9 SLC7A11 SOX4

Column: 41389_2021_314_MOESM8_ESM.xlsx-p53_downstream_pathway-Unnamed_32
Caption: using the Metascape webpage (https:// www.metascape.org) and the data are available in Supplementary Tables **4**  Supplementary Table 4
Genes (9): GATA6 HEXIM1 IRAK2 JMJD1C JUN KLF7 SPRY2 STC1 TIMP3

Column: 41389_2021_314_MOESM8_ESM.xlsx-p53_downstream_pathway-Unnamed_33
Caption: using the Metascape webpage (https:// www.metascape.org) and the data are available in Supplementary Tables **4**  Supplementary Table 4
Genes (8): ARRDC3 BCL2L11 ETS1 HEXIM1 PDK4 SEMA7A SPRY2 TMEM65

Column: 41389_2021_314_MOESM8_ESM.xlsx-p53_downstream_pathway-Unnamed_34
Caption: using the Metascape webpage (https:// www.metascape.org) and the data are available in Supplementary Tables **4**  Supplementary Table 4
Genes (7): ARRDC3 BCL6 HEXIM1 IL2RG KLF10 SERPINB5 SMAD7

Column: 41389_2021_314_MOESM8_ESM.xlsx-p53_downstream_pathway-Unnamed_35
Caption: using the Metascape webpage (https:// www.metascape.org) and the data are available in Supplementary Tables **4**  Supplementary Table 4
Genes (6): BCL2L11 BMERB1 GBP1 PMEPA1 PTHLH TRAF1

Column: 41389_2021_314_MOESM8_ESM.xlsx-p53_downstream_pathway-Unnamed_36
Caption: using the Metascape webpage (https:// www.metascape.org) and the data are available in Supplementary Tables **4**  Supplementary Table 4
Genes (6): CLCF1 ITGAV PHLDB2 SNAI2 SPOPL TIPARP

Column: 41389_2021_314_MOESM8_ESM.xlsx-p53_downstream_pathway-Unnamed_37
Caption: using the Metascape webpage (https:// www.metascape.org) and the data are available in Supplementary Tables **4**  Supplementary Table 4
Genes (6): ANKLE2 KLF10 NR1D1 RRM2B TNFRSF12A TXNIP

Column: 41389_2021_314_MOESM8_ESM.xlsx-p53_downstream_pathway-Unnamed_38
Caption: using the Metascape webpage (https:// www.metascape.org) and the data are available in Supplementary Tables **4**  Supplementary Table 4
Genes (5): CCN1 KLF4 PDCD4 PLEKHA1 PPP1R15A

Column: 41389_2021_314_MOESM8_ESM.xlsx-p53_downstream_pathway-Unnamed_39
Caption: using the Metascape webpage (https:// www.metascape.org) and the data are available in Supplementary Tables **4**  Supplementary Table 4
Genes (5): CYP1B1 GREM1 HBEGF IRAK2 RC3H2

Column: 41389_2021_314_MOESM9_ESM.xlsx-Annotation-Input_ID; 41389_2021_314_MOESM9_ESM.xlsx-Annotation-Gene_Symbol
Caption: Total RNA was isolated from **5**  Supplementary Table 5
Genes (300): A1CF AARS1 ACACA ACAD10 ACAT1 ACKR4 ACO1 ACP6 ACSM3 ACY1 ADAP1 ADARB1 ADH6 AGR2 AGT AIFM1 ALDH1L2 ALDH2 ALDH4A1 ALDH7A1 ALPI ANK1 ANK3 ANXA13 ANXA6 ARL2 ARV1 ASNS ATP11B ATP5F1D ATP9A BCKDHB BCL2L15 BCO2 BDH1 BIN1 BLTP2 BLVRB BRCC3 BST2 BTBD2 BZW2 C1S C5 CALD1 CAPG CARM1 CBS CBX6 CCDC198 CCDC34 CCNYL1 CD99 CDX2 CFAP36 CFH CFI CHAC1 CHID1 CKMT1A CKMT1B CLU CORO2A COX11 COX5B COX8A CPVL CRELD2 CRIP1 CRIP2 CRYL1 CST3 CTH CTSD CYBA CYBB CYTIP DCPS DDC DLG3 DNAJC12 DNM1 DNPH1 DOC2A DPYD DPYSL2 DSP EFR3B EPRS1 ERAP1 ESRP1 ESYT1 FAH FASN FBXO16 FGG FGL1 FHL1 FITM2 FKBP10 FKBP7 FOXA1 FSCN1 G6PC3 G6PD GCSH GEMIN5 GJB1 GLUD2 GOLPH3L GPC2 GPI GPT2 GPX2 GRIP1 GRN GSE1 GSTK1 GSTM1 GSTM2 GUK1 HADH HADHB HBA1 HBA2 HECW1 HIP1R HMGN3 HSD17B7 HSP90B1 HTT HYOU1 ID1 ID3 IFITM1 IFITM2 IFITM3 IFT172 IGFBP2 IGFBP3 IL18 INPP5A INTS9 ITPRIPL2 KCTD6 LAMA5 LGALS1 LGALS3BP LGMN LIPC LMO4 LONRF2 LRP5 LRRC28 LY6E LYNX1 MACROD1 MAN1A1 MAP2K6 MAP7 MCCC2 MECOM MGST3 MIF MMAB MPI MSI2 MT1F MUC1 MYO18A MYO1F NDUFAF3 NDUFB2 NECTIN1 NHERF1 NHSL1 NIBAN1 NMUR2 NQO2 NREP NSUN7 NUP210 OLFM1 OR2M7 OSGEPL1 P4HB PATJ PBLD PCCA PCCB PCSK1 PCSK6 PDIA4 PDIA6 PDZK1IP1 PECR PEPD PFKL PHACTR2 PHGDH PIERCE1 PIGT PKDCC PLBD2 PLEKHA5 PLTP PNPLA1 PNPLA6 POLD2 POLR1E PPP2R1A PRDX2 PRDX6 PROS1 PSAT1 PSMB9 PXMP2 PYGB QPRT RAB3D RASL11A RCN3 RFX3 RHOBTB3 RIDA RIOX2 RNFT2 ROPN1L RPL27A RPS28 RPS5 RPUSD3 RSU1 S100A4 SCARB1 SCD SCN9A SCPEP1 SDHA SEC23A SERINC2 SERPINB13 SERPINF1 SGK3 SHMT2 SIAE SKP2 SLC10A6 SLC17A1 SLC17A3 SLC19A3 SLC25A10 SLC29A2 SLC2A2 SLC44A1 SLC5A6 SLPI SLX1A SMAD6 SMPDL3B SNTB1 SOAT1 SORD SORL1 SPOCK2 SPX SREBF2 SRPRA ST3GAL5 STMN3 STS SULT1A4 SUSD2 SYNC SYTL5 TALDO1 TBL1X TCEA3 TCF21 TCN2 TCTN1 THRB TM7SF3 TMED10 TMEM176A TRIM25 TSHZ2 TXNDC5 UBA1 UNC13A UNC13B UQCRQ UROS VEPH1 VSNL1 WARS1 XK YBX3 YIF1A ZC4H2

Column: 41389_2021_314_MOESM7_ESM.xlsx-PLEKHA5_1_vs_control-Gene_Symbol
Caption: Command Console Software. All the microarray datasets have been deposited in GEO (accession number, GSE16**3**)  Supplementary Table 3
Genes (832): A1CF AARS1 ABHD10 ABI2 ABL2 ACACA ACAD10 ACAT1 ACD ACKR4 ACLY ACO1 ACP6 ACSM3 ACTR5 ACY1 ADAP1 ADARB1 ADH6 ADK ADM AEN AGR2 AGT AIFM1 AKAP12 AKAP9 ALDH1A3 ALDH1L2 ALDH2 ALDH4A1 ALDH6A1 ALDH7A1 ALKBH8 ALPI AMIGO2 ANK1 ANK3 ANKLE2 ANKRD10 ANKRD46 ANXA13 ANXA6 AP1S3 APEH ARFGAP3 ARHGAP29 ARHGAP5 ARL14 ARL2 ARL4A ARL4D ARMC1 ARPC1B ARRDC3 ARV1 ASNS ASPHD1 ATF3 ATP11B ATP2B4 ATP5F1D ATP5MC1 ATP6V1A ATP9A BANP BCAR3 BCKDHB BCL2L11 BCL2L15 BCL6 BCL9 BCO2 BDH1 BHLHE41 BIN1 BIRC2 BIRC3 BLTP2 BLVRB BMAL2 BMERB1 BRCC3 BRMS1L BST2 BTBD2 BZW2 C11orf68 C1S C3orf62 C5 C5orf24 CA2 CAB39 CACNA2D1 CALD1 CALR CANX CAPG CARD16 CARM1 CARNMT1 CASD1 CAST CAVIN1 CBS CBX6 CCDC198 CCDC34 CCDC68 CCL20 CCN1 CCNE2 CCNG2 CCNL1 CCNL2 CCNT1 CCNYL1 CD68 CD99 CDC42BPA CDC42SE2 CDK6 CDKN1A CDX2 CEACAM6 CEMIP2 CEP170 CEP295NL CFAP36 CFH CFI CGAS CGB1 CGB2 CGB5 CGB7 CGB8 CHAC1 CHID1 CHMP1B CHMP4C CIDEB CISH CKMT1A CKMT1B CLCF1 CLIP1 CLK1 CLU CMKLR2 CMTR2 COL17A1 COMMD1 CORO2A COX11 COX5B COX8A CPEB3 CPT2 CPVL CRAT CREB5 CRELD2 CRIP1 CRIP2 CRTAP CRYL1 CRYZ CSNK2A2 CST3 CSTF3 CTDSPL2 CTH CTSD CYBA CYBB CYP1A1 CYP1B1 CYP3A5 CYTH1 CYTIP DAB2IP DBT DCAKD DCK DCLK1 DCPS DDC DESI1 DGCR8 DHRS9 DHX33 DIMT1 DKK1 DLG3 DNAI3 DNAJC12 DNM1 DNPH1 DOC2A DPAGT1 DPYD DPYSL2 DR1 DSP DTD1 DUSP1 DUSP8 EAF1 EEFSEC EFEMP1 EFR3A EFR3B EGR1 EGR2 EIF4A2 ELK4 ELP4 ENTPD7 EOGT EPDR1 EPM2AIP1 EPRS1 ERAP1 ESRP1 ESRP2 ESYT1 ETFB ETFDH ETHE1 ETS1 ETS2 ETV4 F2RL2 F5 FABP3 FAH FAM114A1 FAM3C FASN FBLN1 FBXO16 FBXO32 FDFT1 FEM1C FGG FGL1 FHIP2A FHL1 FITM2 FJX1 FKBP10 FKBP7 FOSL1 FOXA1 FOXC2 FRRS1 FSCN1 FUT8 G0S2 G6PC3 G6PD GABRB3 GADD45A GADD45B GALNT2 GATA6 GBP1 GBP2 GCSH GDA GEM GEMIN5 GIPC2 GJB1 GJB3 GLE1 GLIPR1 GLS GLT8D2 GLUD2 GNA13 GOLPH3L GOPC GPAT3 GPC2 GPI GPR15 GPRIN3 GPT2 GPX2 GPX3 GREM1 GRIP1 GRN GSE1 GSTK1 GSTM1 GSTM2 GSTM4 GTF2A2 GUK1 GULP1 GXYLT1 HADH HADHB HAS2 HAS3 HBA1 HBA2 HBEGF HBP1 HDGFL3 HECW1 HERC4 HES1 HEXIM1 HGF HIGD2A HIP1R HIPK3 HIVEP1 HLA-E HMGN3 HMGN5 HMOX1 HSD17B7 HSP90B1 HTT HYAL1 HYCC2 HYOU1 ID1 ID3 IDE IER2 IER3 IFITM1 IFITM2 IFITM3 IFT172 IGFBP2 IGFBP3 IL18 IL18BP IL2RG IL7R INPP5A INSIG1 INTS6 INTS9 IPMK IRAK1BP1 IRAK2 ITGAV ITPR1 ITPRIPL2 JMJD1C JUN KCNK1 KCTD4 KCTD6 KHDC4 KIF1C KIF3A KLF10 KLF4 KLF6 KLF7 KLHL15 KLHL20 KLHL21 KPNA7 KRT19 LAGE3 LAMA5 LAMB3 LAT LBH LEKR1 LGALS1 LGALS3BP LGMN LIF LIPC LIPE LIPH LLGL2 LMO4 LNPK LONP2 LONRF2 LRP5 LRRC28 LRTOMT LSMEM1 LTO1 LURAP1L LY6E LYNX1 LYRM1 LYST MACROD1 MAF MAGED1 MAL2 MAN1A1 MANSC1 MAP2K6 MAP4 MAP7 MAPK14 MAPK6 MAPRE3 MATCAP2 MBD4 MBOAT1 MCCC2 ME1 MECOM MECR MED13 MEGF9 MFHAS1 MFSD12 MGST3 MIB1 MIF MINPP1 MIS18A MMAB MNS1 MOCS2 MPI MREG MRPL9 MSH3 MSI2 MSMO1 MT1F MTARC1 MTMR6 MTOR MTR MUC1 MXD1 MYBL1 MYO18A MYO1F MYPN MZT2A NDUFAF3 NDUFB2 NDUFB6 NECTIN1 NEK7 NFATC2 NFE2L3 NFIL3 NFKBIA NFXL1 NGDN NHERF1 NHSL1 NIBAN1 NKAIN4 NMUR2 NPC2 NPTN NQO2 NR1D1 NRARP NREP NRM NSUN7 NT5DC1 NT5DC3 NUDCD3 NUP210 NUP58 NXPE3 OAS1 OLFM1 OLFML2B OR2M7 OR3A3 OR4F15 OSGEPL1 OTUD1 P4HB PAPOLG PAQR3 PARD6B PARP1 PATJ PBLD PCCA PCCB PCED1B PCF11 PCSK1 PCSK6 PDCD4 PDIA4 PDIA6 PDK4 PDZK1IP1 PECR PEG10 PEPD PFKL PGBD4 PGM1 PHACTR2 PHGDH PHLDA1 PHLDB2 PIERCE1 PIGS PIGT PIR PKDCC PLAUR PLBD2 PLEKHA1 PLEKHA5 PLEKHB2 PLTP PMAIP1 PMEPA1 PNMA1 PNPLA1 PNPLA6 POLD2 POLR1E POMK PPIL6 PPIP5K2 PPP1R15A PPP2CB PPP2R1A PPTC7 PRDM1 PRDX2 PRDX6 PROS1 PSAT1 PSMB9 PSMC3IP PSRC1 PTGER4 PTGES PTGR1 PTGR3 PTHLH PTPMT1 PTPN13 PTPN18 PTPN21 PUDP PUM2 PVR PXK PXMP2 PXMP4 PYGB QPRT RAB18 RAB3B RAB3D RASEF RASL11A RBM47 RBMS1 RC3H2 RCAN3 RCN3 REST RFPL4A RFPL4AL1 RFX3 RGCC RGS4 RHOB RHOBTB3 RHPN2 RIDA RIMOC1 RIOK3 RIOX2 RIT1 RND1 RND3 RNF103 RNF11 RNF168 RNF220 RNFT2 ROPN1L RPE RPIA RPL27A RPS28 RPS5 RPUSD3 RRM2B RRN3 RSRP1 RSU1 RUBCN RUFY2 RUNX1 S100A4 SAMD12 SAMD9 SCARB1 SCD SCN9A SCPEP1 SDHA SEC14L2 SEC23A SEC24D SEMA7A SENP1 SERINC2 SERPINB13 SERPINB5 SERPINB6 SERPINB8 SERPINB9 SERPINE1 SERPINF1 SERPING1 SERTAD1 SERTAD2 SETD7 SGK1 SGK2 SGK3 SHISA2 SHMT2 SIAE SIGMAR1 SIK1 SIM2 SIRT1 SKP2 SLC10A6 SLC16A4 SLC17A1 SLC17A3 SLC17A5 SLC19A3 SLC25A1 SLC25A10 SLC25A15 SLC25A22 SLC25A36 SLC29A2 SLC2A2 SLC39A10 SLC44A1 SLC4A7 SLC5A6 SLC7A11 SLC7A6OS SLPI SLX1A SMAD5 SMAD6 SMAD7 SMCHD1 SMPDL3B SNAI1 SNAI2 SNTB1 SNX17 SOAT1 SOCS2 SOD2 SORD SORL1 SOX4 SPACA7 SPHK1 SPIN1 SPOCK2 SPOPL SPRY2 SPX SRBD1 SRD5A1 SREBF2 SRPRA ST3GAL5 STAMBP STC1 STC2 STK17A STK17B STMN3 STS STT3B STX6 SUDS3 SULT1A4 SUSD2 SWSAP1 SYNC SYTL5 TALDO1 TANC1 TATDN2 TBL1X TCEA3 TCEAL1 TCF21 TCN2 TCTN1 TECR TGFB2 TGFBI TGFBR1 TGFBR2 THRB TIGD7 TIMP3 TIPARP TLL1 TM2D1 TM4SF5 TM7SF3 TMC5 TMED10 TMEM135 TMEM138 TMEM143 TMEM176A TMEM182 TMEM53 TMEM64 TMEM65 TMEM68 TMEM87B TMPRSS11F TNFAIP3 TNFRSF12A TNS4 TOR1B TP63 TPD52L1 TPK1 TRAF1 TRIM25 TRMT10A TSC22D1 TSC22D2 TSHZ2 TSPAN13 TSPAN17 TTC39B TUFT1 TXNDC5 TXNIP UBA1 UBAP1 UBE2A UBE2D1 UHMK1 UHRF1 UNC13A UNC13B UQCC5 UQCRH UQCRQ URGCP UROS USP17L11 USP17L12 USP17L15 USP17L22 USP17L25 USP17L28 USP17L7 USP28 USP31 USP36 UTP3 UTRN VAMP1 VCPKMT VEPH1 VIL1 VPS51 VSNL1 WARS1 WBP1L XK YBX3 YIF1A YOD1 YPEL3 YPEL5 ZBTB43 ZC3HAV1L ZC4H2 ZDHHC5 ZFC3H1 ZFP36 ZHX1 ZIC5 ZNF12 ZNF226 ZNF23 ZNF264 ZNF267 ZNF394 ZNF460 ZNF548 ZNF551 ZNF562 ZNF652 ZNF736 ZNF763 ZNF773 ZNF830 ZNF844 ZNF891 ZNFX1 ZSCAN9

Column: 41389_2021_314_MOESM7_ESM.xlsx-PLEKHA5_2_vs_control-Gene_Symbol
Caption: Command Console Software. All the microarray datasets have been deposited in GEO (accession number, GSE16**3**)  Supplementary Table 3
Genes (950): A1CF AACS AARS1 ABCC4 ABHD13 ACACA ACAD10 ACAD11 ACAT1 ACKR4 ACLY ACO1 ACOX1 ACP6 ACSM3 ACTL8 ACY1 ADAP1 ADARB1 ADH1C ADH6 ADIPOR1 ADM AFG2A AGPAT3 AGR2 AGT AHCYL1 AICDA AIFM1 AIP AKAP12 ALDH1A3 ALDH1L2 ALDH2 ALDH3A2 ALDH4A1 ALDH7A1 ALKBH1 ALPI AMER1 AMIGO2 ANK1 ANK3 ANKLE2 ANKRD46 ANO6 ANXA13 ANXA6 ANXA9 AP1S2 AP1S3 AP3S1 ARHGAP29 ARHGAP5 ARHGEF19 ARL14 ARL2 ARL6IP6 ARMCX3 ARPP19 ARRB1 ARRDC3 ARV1 ASB8 ASCC3 ASNS ATP11B ATP13A1 ATP2B4 ATP5F1A ATP5F1C ATP5F1D ATP5MC2 ATP8B1 ATP9A ATPAF2 B4GALT1 BBS1 BCAR3 BCKDHB BCL2L10 BCL2L11 BCL2L15 BCL6 BCL7A BCO2 BCORL1 BDH1 BEND5 BHLHA15 BHLHE41 BIN1 BIRC2 BKGD BLTP2 BLVRB BMAL2 BMERB1 BRCC3 BRMS1L BST2 BTBD2 BTN3A2 BZW2 C10orf67 C11orf68 C14orf93 C1GALT1C1 C1S C1orf226 C3 C5 C5orf24 CA12 CAB39 CALD1 CAPG CARM1 CASD1 CBFB CBR1 CBS CBX6 CCDC142 CCDC152 CCDC198 CCDC34 CCDC68 CCN1 CCNE1 CCNE2 CCNG2 CCNYL1 CD300LF CD300LG CD320 CD99 CDC42BPB CDHR2 CDK14 CDKN1A CDX2 CEP295NL CFAP36 CFH CFI CFL1 CGAS CGB1 CGB2 CGB5 CGB7 CGB8 CHAC1 CHID1 CHMP4C CHP1 CIDEB CKMT1A CKMT1B CLCF1 CLDN20 CLDN7 CLIP1 CLK1 CLU CLUH CMTR2 CNDP2 CNN2 COL1A2 COL6A1 COPE CORO2A COX11 COX5B COX8A CPD CPOX CPVL CREB5 CRELD2 CRIP1 CRIP2 CRYL1 CSGALNACT2 CST3 CT47A10 CT47A12 CT47A3 CT47A6 CT47A9 CTDSPL2 CTH CTSD CXXC5 CYBA CYBB CYP1B1 CYP2B6 CYP3A5 CYP4V2 CYTH1 CYTH2 CYTIP DACT1 DCK DCLK1 DCPS DDC DDIT4 DDX18 DEPTOR DHRS9 DIXDC1 DKK1 DLG3 DLGAP4 DNAAF19 DNAJC10 DNAJC12 DNM1 DNMT1 DNPH1 DOC2A DPH2 DPP3 DPYD DPYSL2 DR1 DSP DUSP1 DUSP8 EBPL EFR3A EFR3B EGR1 EGR2 EHF EIF4G3 EIPR1 ELN ELOVL6 ENTPD7 EOGT EPM2AIP1 EPRS1 EPS8L3 ERAP1 ERI3 ERLIN1 ESD ESRP1 ESYT1 ETS1 ETS2 EXD3 EXOC4 F2R F3 FAF1 FAH FAM120A FAR2 FASN FBXO16 FBXO32 FBXO42 FBXO48 FCHSD2 FGFR4 FGG FGL1 FHIP2A FHL1 FICD FITM2 FKBP10 FKBP3 FKBP7 FLOT2 FOCAD FOSB FOXA1 FOXC2 FRMD3 FSCN1 FSTL4 FTO FUT8 FYCO1 FZD6 G0S2 G3BP1 G6PC3 G6PD GABRA4 GADD45A GALM GALNS GAREM1 GART GATA6 GBP1 GBP4 GCN1 GCNA GCNT2 GCSH GEM GEMIN5 GGCX GGT1 GJA1 GJB1 GJB3 GLB1 GLIPR1 GLRX GLS GLUD2 GLYCTK GMPPA GNA11 GNA13 GOLGA1 GOLPH3L GOPC GPAA1 GPC2 GPI GPR15 GPS1 GPT2 GPX2 GRAMD2B GREM1 GRIP1 GRN GSE1 GSTK1 GSTM1 GSTM2 GTF2E2 GUK1 GYG2 GYS2 H2BC17 HACL1 HADH HADHA HADHB HAS2 HAS3 HBA1 HBA2 HBEGF HDGFL3 HECW1 HEPH HEXIM1 HGF HIGD1A HIP1R HIPK3 HIRIP3 HIVEP1 HKDC1 HLA-E HLA-G HMBOX1 HMG20A HMGCL HMGN3 HMOX1 HOXB13 HRH1 HSD17B10 HSD17B2 HSD17B7 HSP90B1 HTT HYCC2 HYOU1 IARS1 ICE1 ID1 ID3 IDH1 IFITM1 IFITM2 IFITM3 IFT172 IFT22 IGF2R IGFBP2 IGFBP3 IL18 IL2RG IL6ST IMP4 IMPA2 INPP5A INSIG1 INTS14 INTS9 INTU IPMK IRAK2 IRX3 ITGAV ITPR1 ITPRIPL2 IVD IZUMO4 JMJD1C JOSD1 JOSD2 JUN KCNK1 KCNT2 KCTD4 KCTD6 KCTD9 KDM4A KHDC4 KHSRP KIAA0586 KIF3A KLF10 KLF4 KLF6 KLF7 KLHL11 KLHL15 KLHL21 KMT2A KRTAP2-4 LAMA3 LAMA5 LAMB3 LAMP3 LANCL1 LAP3 LARS1 LEKR1 LEPR LGALS1 LGALS3BP LGMN LIPC LMO4 LONRF1 LONRF2 LRP5 LRRC28 LRRC3 LRRC4 LSMEM1 LY6E LYNX1 LYPLA1 LYSMD3 LYST MACROD1 MAF MAN1A1 MANEA MAP2K6 MAP3K14 MAP7 MAPK1IP1L MARVELD3 MAX MCCC1 MCCC2 MDH2 MECOM MEGF9 MEST MFSD12 MGST3 MICA MIDN MIF MIGA1 MINDY2 MIS18A MKRN1 MLKL MLPH MLYCD MMAB MMACHC MPI MRPS27 MSI2 MT1E MT1F MT1G MT1H MT1M MTCH2 MTCL3 MTHFD1 MUC1 MXD1 MYB MYBL1 MYBPC1 MYH10 MYLIP MYO18A MYO1F MYPN NANS NAPG NCALD NCBP1 NCEH1 NCKIPSD NDRG1 NDUFA11 NDUFAF3 NDUFB11 NDUFB2 NECTIN1 NEIL2 NEK7 NFIA NGDN NHERF1 NHSL1 NIBAN1 NIF3L1 NIPA1 NKAIN4 NME1 NME9 NMUR2 NOL6 NOMO3 NQO2 NR1D1 NR2F2 NR2F6 NRDC NREP NSD1 NSUN7 NTF4 NTN4 NTPCR NUDT7 NUDT8 NUP210 NUP43 NUP58 NXT2 ODAD2 OGFOD1 OLFM1 OLFML2B ONECUT2 OPLAH OR2M7 OR51B4 OSGEPL1 P2RX5 P4HB PARD6B PARP14 PATJ PBLD PC PCCA PCCB PCED1B PCM1 PCSK1 PCSK6 PDCD4 PDGFA PDIA3 PDIA4 PDIA6 PDK4 PDPK1 PDZK1IP1 PEBP1 PECR PEG10 PEMT PEPD PER2 PEX11B PEX3 PFKL PGK1 PHACTR2 PHB1 PHGDH PHKB PHLDB2 PHPT1 PHTF2 PIERCE1 PIGT PKDCC PKM PKNOX2 PLAAT4 PLAG1 PLAUR PLBD2 PLCL2 PLD1 PLD3 PLEKHA1 PLEKHA2 PLEKHA5 PLEKHB2 PLGRKT PLOD1 PLOD2 PLSCR4 PLTP PMEPA1 PMF1 PNKD PNMA1 PNPLA1 PNPLA6 PNPO POLD2 POLR1E POLR2E POLR3G PPARD PPP1R15A PPP2R1A PPP2R5A PPTC7 PRCP PRDX1 PRDX2 PRDX6 PRODH PROS1 PSAP PSAT1 PSMB3 PSMB9 PSMC3IP PSMD4 PSMF1 PSPH PTDSS1 PTGER4 PTGR1 PTHLH PTPA PUM2 PXMP2 PYCARD PYCR1 PYGB QPRT RAB11FIP2 RAB18 RAB38 RAB3D RAP2B RARB RARG RASEF RASL10B RASL11A RBMS1 RBPMS RC3H2 RCN3 RDH11 RDM1 REST RETREG3 RFC5 RFPL4A RFPL4AL1 RFX3 RFXAP RHOB RHOBTB3 RHOU RHPN2 RIDA RIMOC1 RIOK3 RIOX2 RNASET2 RND1 RND3 RNF11 RNF111 RNF24 RNFT2 RNPEP ROPN1L RPL18A RPL27A RPL28 RPLP0 RPS28 RPS5 RPUSD3 RRM2B RRN3 RSRP1 RSU1 RUFY2 RUNX1 RWDD2B S100A4 SAMD3 SAMD4A SAMD9 SAMM50 SAP130 SASH1 SCARB1 SCD SCFD1 SCIN SCLY SCML2 SCN9A SCPEP1 SDCCAG8 SDHA SDR39U1 SEC23A SEC24A SEC31A SEC61B SEMA7A SERINC2 SERPINB1 SERPINB13 SERPINB3 SERPINB5 SERPINB9 SERPINC1 SERPINE1 SERPINF1 SERTAD1 SERTAD2 SETD7 SFXN3 SGK1 SGK3 SH3RF1 SHISA2 SHMT2 SIAE SKP2 SLC10A5 SLC10A6 SLC16A5 SLC17A1 SLC17A3 SLC18B1 SLC19A3 SLC25A10 SLC29A2 SLC2A2 SLC35F6 SLC44A1 SLC4A7 SLC51B SLC5A6 SLC66A1 SLC68A1 SLC7A11 SLC7A9 SLC9A6 SLCO1B3 SLFN11 SLPI SLX1A SMAD1 SMAD5 SMAD6 SMAD7 SMCHD1 SMIM22 SMPDL3B SMYD5 SNAI1 SNAI2 SND1 SNTB1 SNX16 SOAT1 SORD SORL1 SOX4 SPACA7 SPATA17 SPDYA SPIN4 SPNS3 SPOCK2 SPOPL SPRY1 SPRY2 SPX SREBF2 SRP14 SRPRA SSB SSH3 SSRP1 ST3GAL5 STC1 STK40 STMN3 STS SULT1A4 SUOX SUSD2 SYNC SYTL5 TALDO1 TBL1X TCEA3 TCF21 TCF25 TCN2 TCOF1 TCTN1 TDG TEX12 TGFB2 TGFBI TGFBR1 TGM2 THEM5 THRB TIMCC TIMM8B TIMP3 TIPARP TKFC TLL1 TM2D1 TM4SF20 TM7SF3 TMED10 TMEM150A TMEM176A TMEM200A TMEM205 TMEM260 TMEM63A TMEM64 TMEM65 TMEM68 TMEM87B TMEM97 TMT1B TNFRSF12A TNFSF10 TNRC6A TNRC6B TNS4 TOMM40L TOR1B TP53I13 TRAF1 TRERF1 TRIM25 TRIM31 TRIT1 TSC22D1 TSC22D2 TSHZ2 TTC3 TTLL7 TTYH1 TUBB2A TUFT1 TULP3 TVP23B TXNDC5 TXNIP UBA1 UBA3 UBASH3B UBE2A UBE2D4 UBE2F UBE2L6 UBE2W UBL7 UHMK1 UNC13A UNC13B UNC80 UQCRB UQCRHL UQCRQ UROS USP12 USP17L15 USP17L25 USP17L28 USP17L7 USP27X USP6NL VAV3 VEPH1 VPS13C VSNL1 VWA8 WARS1 XK XPO6 XRCC1 YARS1 YBX3 YIF1A YPEL3 ZBTB10 ZBTB43 ZC3H12C ZC3HAV1L ZC4H2 ZCCHC8 ZFP36L2 ZNF264 ZNF367 ZNF461 ZNF551 ZNF608 ZNF664 ZNF772 ZNF800 ZNHIT1 ZP3
